Gene lists read by software from the paper's tables and supplementary files (Rummagene). Names were converted to human gene symbols, whatever the organism studied; row order is not kept.

Genes (24): BTRC CACNA2D1 CCNG2 CDC23 CDC27 CDK1 CDKN1A CDKN1B CHEK1 CREB1 CUL2 FGF7 GRB2 MAPK1 MAPK8 MKNK1 MYB RAF1 SGK1 SMAD2 UBE4B VEGFA WWP1 YWHAQ
Column: 41598_2023_Article_43530.nxml--Gene_name
Caption: To further investigate the role of miR-**1**  Relative expression of the studied genes in terms of fold changeCDK1YWHAQCDC27AKT-3FGF-7COP-1MAPK8SGK1BCL-2MAPK1VEGFACACNA2D1CUL2MKNK1CHEK1CDKN1ACDC23CDKN1BMYBCREB1RAF1CCNG2WWP1BTRCUBE4BGRB2SMAD2

Paper: PMC10551009
